Paper: PMC9308330 (part 3 of 4)
Source: Rummagene, which extracts columns of genes from supplementary tables. Genes are given as human symbols even where the study used another organism, and not in the table's order.

Column: 40246_2022_399_MOESM3_ESM.xlsx-GO_1h-UP_GENES
Genes (396): ABCA5, ABHD2, ABHD4, ABRA, ACER3, ACKR3, ACTA2, ACTB, ACTG1, ACTN1, ACTR3, ADAMTS1, ADAMTS4, ADAMTS9, ADRB2, AFF4, AKAP12, ALG2, AMD1, ANGPTL2, ANKRD37, ANKRD9, ANXA3, APOLD1, ARF4, ARF6, ARHGEF2, ARID5A, ARL5B, ARRDC3, ARRDC4, ASB5, ATF3, ATP1B3, ATP8B1, AZIN1, B4GALT1, BACH1, BARD1, BAZ1A, BCL6B, BHLHE40, BMF, BMP2, BTG3, C11orf96, CCN1, CCN2, CCNL1, CCT6A, CD9, CD93, CDC42EP1, CDC42EP3, CDC42SE1, CDKN1A, CDR2, CEBPD, CHAC1, CHORDC1, CIITA, CISH, CKS2, CLIC1, CLIC4, CNN1, CNN2, COL4A1, CORO1C, COTL1, CRISPLD2, CRK, CRY1, CSRNP1, CSRP1, CX3CL1, CXCL2, CYP51A1, DDIT4, DDX17, DDX5, DEGS1, DLC1, DNAJB1, DNAJB4, DOK7, DUSP2, DUSP7, DUSP8, DYNLL1, EDNRB, EGR1, EGR2, EGR3, EIF2AK3, EIF4A1, ELF4, ELL2, EMP1, EMP3, EMX1, EPHA2, ERF, ERRFI1, EVA1C, FADS3, FAM43A, FCGR2A, FGF6, FHL2, FLNB, FLT1, FOS, FOSB, FOSL1, FOSL2, FOXO1, FSTL3, FURIN, GABARAPL1, GADD45A, GATA2, GBP1, GCH1, GDNF, GEM, GLIS2, GLS, GOLPH3, GPR4, GZF1, H2AC4, H2AX, H2AZ1, H2BC18, H2BC21, H4C1, H4C2, H4C8, HECTD2, HES4, HES5, HEY1, HEY2, HEYL, HMOX1, HNRNPU, HSP90AA1, HSPA1A, HSPA1B, HSPB8, HSPD1, HSPE1, HSPH1, HYAL2, ICAM1, ID1, ID2, ID3, IDI1, IER2, IFRD1, IL1R1, IL27RA, IL32, INSIG1, INTS6, IP6K3, IQCJ-SCHIP1, IRF1, IRF2BP2, IRS2, ITGA5, JDP2, JMJD6, JOSD1, JUNB, JUND, KCNQ4, KCTD12, KDR, KHDC4, KITLG, KLF16, KLF2, KLF3, KLF4, KLF6, KLHL2, KLHL21, KMT2E, LATS2, LCP2, LDLR, LRRC30, LRRC32, LRRC38, LRRC8A, LRRC8B, LUC7L3, LUZP1, MAD2L1BP, MAFF, MAFG, MAP3K11, MAP3K14, MAP3K2, MAST4, MAT2A, MCAM, MCL1, MED26, MEDAG, MEOX1, MESP1, MKNK1, MLIP, MNT, MPLKIP, MSH6, MSN, MSX1, MT1X, MYADM, MYC, MYH9, NAB2, NABP1, NAP1L5, NECTIN2, NEDD9, NES, NFE2L2, NFIL3, NPTX2, NR0B2, NR4A1, NR4A2, NR4A3, NRARP, NUFIP2, NXT1, ODC1, OSGIN1, PDE7A, PDGFA, PDGFB, PDLIM4, PELI2, PERM1, PHF23, PICALM, PIK3R3, PIM1, PIP5K1C, PLAUR, PLEKHG1, PLEKHO2, PLK3, PLSCR1, PMP22, PNO1, PNP, PNRC2, PPARGC1A, PPP1R10, PPP1R14A, PPP1R18, PPP1R27, PPP1R3B, PPP2CA, PPTC7, PRKAG2, PVR, PXDC1, RAB15, RAB9A, RARA, RASD1, RASIP1, RASSF1, RASSF2, RBBP6, RBM39, RGS2, RHOB, RIC1, RIT1, RND3, RNF103, RNF114, RNF122, RRBP1, RRS1, RSRP1, RUNX1, SDC4, SDCBP, SEMA4C, SEPHS2, SERP1, SERPINE1, SERPINH1, SERTAD1, SGK1, SIAH2, SIPA1L3, SKIL, SLBP, SLC19A2, SLC1A5, SLC20A1, SLC25A25, SLC25A33, SLC25A34, SLC25A36, SLC2A3, SLC3A2, SLC71A1, SLC7A5, SLC7A8, SLCO4A1, SMAD6, SMAD7, SMPDL3A, SMURF2, SOCS3, SOX17, SOX18, SPHK1, SRSF3, STARD4, STC2, STK38L, STOM, STX11, STX12, TAGLN, TAGLN2, TAMALIN, TAP1, TBC1D8, TBX3, TCEAL1, TCEAL9, TCIM, TES, TGFB3, THBD, THBS1, TIMP3, TINAGL1, TJP2, TMEM140, TMEM70, TNFRSF10B, TNFRSF12A, TNFRSF1A, TNFRSF4, TNFSF9, TNNI2, TOB1, TOB2, TOP1, TP53INP2, TP63, TPM4, TRAPPC2B, TRIB1, TRIM47, TRIM63, TRIP6, TUBB2A, TUBB4B, TUBB6, TXNL4B, UGCG, USP2, VASP, VEGFA, VGLL2, VWA1, WHAMM, YES1, YWHAH, YWHAZ, ZBTB10, ZBTB21, ZC3H12A, ZCCHC2, ZFAND5, ZNF189, ZNF331, ZNF644, ZSWIM6, ZYX

Column: 40246_2022_399_MOESM3_ESM.xlsx-GO_1h-Unnamed_1
Genes (397): ABCA5, ABHD2, ABHD4, ABRA, ACER3, ACKR3, ACTA2, ACTB, ACTG1, ACTN1, ACTR3, ADAMTS1, ADAMTS4, ADAMTS9, ADRB2, AFF4, AKAP12, ALG2, AMD1, ANGPTL2, ANKRD37, ANKRD9, ANXA3, APOLD1, ARF4, ARF6, ARHGEF2, ARID5A, ARL5B, ARRDC3, ARRDC4, ASB5, ATF3, ATP1B3, ATP8B1, AZIN1, B4GALT1, BACH1, BARD1, BAZ1A, BCL6B, BHLHE40, BMF, BMP2, BTG3, C11orf96, CCN1, CCN2, CCNL1, CCT6A, CD9, CD93, CDC42EP1, CDC42EP3, CDC42SE1, CDKN1A, CDR2, CEBPD, CHAC1, CHORDC1, CIITA, CISH, CKS2, CLIC1, CLIC4, CNN1, CNN2, COL4A1, CORO1C, COTL1, CRISPLD2, CRK, CRY1, CSRNP1, CSRP1, CX3CL1, CXCL2, CYP51A1, DDIT4, DDX17, DDX5, DEGS1, DLC1, DNAJB1, DNAJB4, DOK7, DUSP2, DUSP7, DUSP8, DYNLL1, EDNRB, EGR1, EGR2, EGR3, EIF2AK3, EIF4A1, ELF4, ELL2, EMP1, EMP3, EMX1, EPHA2, ERF, ERRFI1, EVA1C, FADS3, FAM43A, FCGR2A, FGF6, FHL2, FLNB, FLT1, FOS, FOSB, FOSL1, FOSL2, FOXO1, FSTL3, FURIN, GABARAPL1, GADD45A, GATA2, GBP1, GCH1, GDNF, GEM, GLIS2, GLS, GOLPH3, GPR4, GZF1, H2AC4, H2AX, H2AZ1, H2BC18, H2BC21, H4C1, H4C16, H4C2, H4C8, HECTD2, HES4, HES5, HEY1, HEY2, HEYL, HMOX1, HNRNPU, HSP90AA1, HSPA1A, HSPA1B, HSPB8, HSPD1, HSPE1, HSPH1, HYAL2, ICAM1, ID1, ID2, ID3, IDI1, IER2, IFRD1, IL1R1, IL27RA, IL32, INSIG1, INTS6, IP6K3, IQCJ-SCHIP1, IRF1, IRF2BP2, IRS2, ITGA5, JDP2, JMJD6, JOSD1, JUNB, JUND, KCNQ4, KCTD12, KDR, KHDC4, KITLG, KLF16, KLF2, KLF3, KLF4, KLF6, KLHL2, KLHL21, KMT2E, LATS2, LCP2, LDLR, LRRC30, LRRC32, LRRC38, LRRC8A, LRRC8B, LUC7L3, LUZP1, MAD2L1BP, MAFF, MAFG, MAP3K11, MAP3K14, MAP3K2, MAST4, MAT2A, MCAM, MCL1, MED26, MEDAG, MEOX1, MESP1, MKNK1, MLIP, MNT, MPLKIP, MSH6, MSN, MSX1, MT1X, MYADM, MYC, MYH9, NAB2, NABP1, NAP1L5, NECTIN2, NEDD9, NES, NFE2L2, NFIL3, NPTX2, NR0B2, NR4A1, NR4A2, NR4A3, NRARP, NUFIP2, NXT1, ODC1, OSGIN1, PDE7A, PDGFA, PDGFB, PDLIM4, PELI2, PERM1, PHF23, PICALM, PIK3R3, PIM1, PIP5K1C, PLAUR, PLEKHG1, PLEKHO2, PLK3, PLSCR1, PMP22, PNO1, PNP, PNRC2, PPARGC1A, PPP1R10, PPP1R14A, PPP1R18, PPP1R27, PPP1R3B, PPP2CA, PPTC7, PRKAG2, PVR, PXDC1, RAB15, RAB9A, RARA, RASD1, RASIP1, RASSF1, RASSF2, RBBP6, RBM39, RGS2, RHOB, RIC1, RIT1, RND3, RNF103, RNF114, RNF122, RRBP1, RRS1, RSRP1, RUNX1, SDC4, SDCBP, SEMA4C, SEPHS2, SERP1, SERPINE1, SERPINH1, SERTAD1, SGK1, SIAH2, SIPA1L3, SKIL, SLBP, SLC19A2, SLC1A5, SLC20A1, SLC25A25, SLC25A33, SLC25A34, SLC25A36, SLC2A3, SLC3A2, SLC71A1, SLC7A5, SLC7A8, SLCO4A1, SMAD6, SMAD7, SMPDL3A, SMURF2, SOCS3, SOX17, SOX18, SPHK1, SRSF3, STARD4, STC2, STK38L, STOM, STX11, STX12, TAGLN, TAGLN2, TAMALIN, TAP1, TBC1D8, TBX3, TCEAL1, TCEAL9, TCIM, TES, TGFB3, THBD, THBS1, TIMP3, TINAGL1, TJP2, TMEM140, TMEM70, TNFRSF10B, TNFRSF12A, TNFRSF1A, TNFRSF4, TNFSF9, TNNI2, TOB1, TOB2, TOP1, TP53INP2, TP63, TPM4, TRAPPC2B, TRIB1, TRIM47, TRIM63, TRIP6, TUBB2A, TUBB4B, TUBB6, TXNL4B, UGCG, USP2, VASP, VEGFA, VGLL2, VWA1, WHAMM, YES1, YWHAH, YWHAZ, ZBTB10, ZBTB21, ZC3H12A, ZCCHC2, ZFAND5, ZNF189, ZNF331, ZNF644, ZSWIM6, ZYX

Column: 40246_2022_399_MOESM3_ESM.xlsx-GO_1h-DOWN_GENES; 40246_2022_399_MOESM3_ESM.xlsx-GO_1h-Unnamed_18
Genes (77): A2M, ACE, ADIPOR1, ATOSA, BECN1, C1orf115, CA4, CARD10, CCDC71, CD34, CKAP5, CKB, COXFA4L2, CPTP, DEPP1, DLL4, DMPK, DYRK2, EIF5, ELK3, FAM13C, FHOD3, GADD45G, GIMAP4, GIMAP7, GPIHBP1, GUCY1A1, HDAC9, HRCT1, HSPA12B, HSPA2, INTS1, JCAD, LBH, LRATD2, MAPK3, MAPKAP1, MGLL, MMP28, MXD4, MYLIP, NBPF1, NMRK2, NOSIP, NRAP, NSFL1C, PALM2AKAP2, PDP1, PER3, PIK3C2B, PIK3IP1, PIK3R2, PLK2, PPP1R16B, PPP5C, PRKCQ, PRR12, RBL1, REEP2, RPS6KL1, RTF1, SEPTIN4, SLC38A2, SLC48A1, SNRK, STN1, TBX2, TCF4, TGFBR2, TLE2, TMEM131L, TNFSF10, USF3, USHBP1, VEGFB, ZER1, ZNF43

Column: 40246_2022_399_MOESM3_ESM.xlsx-GO_3h-UP_GENES
Genes (608): AAK1, ABCA5, ABCG1, ABHD2, ABHD3, ABHD4, ABLIM2, ABRA, ACKR3, ACSL1, ACSS3, ACTA2, ACTB, ACTG1, ACTN1, ACTN4, ADAMTS4, ADAMTS9, ADM, ADRB2, ADSS2, AFF4, AGO2, AGPAT2, AKAP12, AKIRIN1, AKIRIN2, ALDH1A3, ALG2, ALPK3, AMD1, ANGPT2, ANGPTL2, ANKRD1, ANKRD33B, ANKRD37, ANKRD9, ANXA3, AP1AR, APBB3, AQP3, ARF4, ARF6, ARHGAP26, ARHGAP29, ARL5B, ARPC1B, ARRDC3, ARVCF, ASAH1, ASAP2, ASB2, ASB5, ATAD2, ATF3, ATOH8, ATP1A1, ATP1B3, ATP2B1, AVPI1, AZIN1, BACH1, BAG3, BCAR1, BCAR3, BCAS2, BEST3, BHLHE40, BICRA, BIN3, BMP2K, BMP6, C11orf96, C19orf33, C1QB, C1QC, C2orf69, CALD1, CALHM2, CCNL1, CD14, CD164, CD248, CD55, CD58, CD63, CD9, CDK2AP2, CDK4, CDKN1A, CEBPA, CERK, CFAP20, CHAC1, CHMP1B, CHORDC1, CHST15, CIC, CIITA, CISH, CKAP4, CKS2, CLCN4, CLCN6, CLIC1, CLIC4, CLTC, CMKLR1, CNKSR3, CNN1, CNN2, CNN3, COA7, COL4A1, COQ10B, CORO1C, COTL1, CPEB4, CRIM1, CRIP1, CRISPLD2, CRK, CRY1, CSF1, CSRNP1, CSRP1, CTBP2, CX3CL1, CXXC5, CYP1B1, CYP2U1, CYP51A1, DAB2, DCHS1, DDIT3, DDX17, DEGS1, DEXI, DIAPH1, DNAJA1, DNAJB11, DNAJB4, DNAJC3, DOK7, DUSP14, DUSP2, DUSP4, DUSP8, DYNLL1, DYNLT1, DYRK3, EEIG1, EGR1, EGR2, EIF2AK3, EIF4A1, ELN, EMP1, EMP3, ENAH, ENG, ERO1A, ERRFI1, ESYT2, ETS2, EXOSC3, F13A1, FABP5, FADS3, FAM110B, FAM131A, FAM43A, FBXO10, FBXO32, FCGR2A, FCN3, FEM1B, FES, FGF6, FGFR1, FHL2, FKBP4, FLCN, FLNA, FLNB, FMNL2, FN3K, FNDC3B, FNIP2, FOSB, FOSL2, FOXO1, FSTL3, FURIN, GABARAPL1, GADD45A, GEM, GLA, GLS, GNA13, GNB1L, GNPDA1, GOLPH3, GPAT3, GPCPD1, GPR157, GPR4, GSDME, GZF1, H2AC11, H2AC4, H2AX, H3C1, H4C2, H4C8, HDAC4, HECTD2, HES4, HEY1, HEY2, HEYL, HGF, HIF1A, HK2, HMOX1, HNRNPF, HNRNPU, HSF4, HSP90AA1, HSPA1A, HSPA1B, HSPA4L, HSPB1, HSPB7, HSPB8, HSPD1, HSPE1, HSPH1, ICAM1, IDI1, IER5L, IFRD1, IL1R1, IL27RA, IL32, IL6R, INTS6, IP6K3, IRF1, IRF2BP2, IRS2, ISG20, ITGA5, ITGB3, ITPRIP, ITSN2, JMJD6, JMY, JOSD1, JUNB, KBTBD6, KBTBD8, KCNQ4, KCTD12, KDR, KDSR, KHDC4, KIAA0232, KITLG, KLF6, KLHL21, KLHL29, KLHL40, KPNA2, KRT18, LAPTM4B, LATS2, LCN6, LCORL, LIMS1, LITAF, LMAN2L, LMNA, LONRF3, LOXL2, LPL, LRFN4, LRRC30, LRRC52, LRRC59, LYN, LYSET, LYVE1, MAD2L1BP, MAFF, MAFG, MAFK, MALL, MAP3K14, MAP3K2, MAPK6, MAST4, MAT2A, MBP, MCAM, MED17, MED26, MEDAG, MEOX1, METRNL, MGA, MICAL2, MKNK2, MLIP, MNT, MOCS1, MPLKIP, MSANTD4, MSN, MT1A, MT1X, MT2A, MYADM, MYC, MYH9, MYL9, MYO1C, NAB1, NAB2, NABP1, NANP, NAP1L5, NES, NEU1, NFE2L2, NFIL3, NFKBIZ, NFYA, NGFR, NHERF1, NLK, NME1, NME1-NME2, NNMT, NOCT, NOS3, NPR3, NPTX1, NPTX2, NR0B2, NR3C1, NR4A1, NR4A2, NR4A3, NRBF2, NRG2, NSMCE3, NUFIP2, NUMBL, ODC1, OSBPL8, OSGIN1, OXNAD1, P4HA2, PALMD, PBDC1, PCNT, PCNX4, PDE7A, PDGFA, PDLIM4, PDPN, PEDS1, PEF1, PERM1, PFKFB2, PFKP, PGM2, PHC2, PHF23, PHLDA1, PIK3R1, PIM1, PIM3, PIP4P1, PIP5K1C, PITPNB, PKDCC, PLA2G15, PLA2G2A, PLEKHA1, PLXNA2, PMP22, PNO1, POM121, POR, PPARGC1A, PPARGC1B, PPP1R10, PPP1R14A, PPP1R27, PPP1R3B, PPP1R3E, PPP1R9B, PPP2CA, PPRC1, PPTC7, PRELID1, PRKAG2, PTTG1IP, PVR, PWWP2B, PXDC1, PYGL, PYGO1, RAB11FIP3, RAB15, RAB1A, RAB20, RAB3IP, RAI2, RARA, RASGEF1B, RASSF5, RASSF8, RBM12B, RBM20, RBM39, RBPMS, RELL1, RELT, RHOBTB2, RHOC, RNF103, RNF114, RNF149, RRAD, RRAGC, RRBP1, RRS1, RUNX1, S100A2, S100A9, SAT1, SCML1, SDC4, SDCBP, SEC61A1, SEC61B, SEH1L, SEPHS2, SERP1, SERPINH1, SERTAD1, SETDB2, SETDB2-PHF11, SFPQ, SGK1, SGMS2, SH2B3, SH3BP5, SH3GL1, SHE, SIAH2, SIK2, SIPA1L3, SLBP, SLC10A3, SLC11A2, SLC15A4, SLC16A6, SLC19A2, SLC20A1, SLC22A23, SLC22A3, SLC22A5, SLC25A30, SLC25A33, SLC25A34, SLC25A5, SLC35B4, SLC38A1, SLC39A14, SLC3A2, SLC43A2, SLC61A1, SLC66A1, SLC66A2, SLC6A8, SLC7A5, SLC7A8, SLCO2A1, SMAD3, SMG1, SMPDL3A, SNAI3, SNCB, SNN, SOCS7, SOX4, SOX9, SPEN, SPHK1, SPRY2, SPTSSA, SQSTM1, SREBF1, SRGN, SRXN1, ST3GAL5, ST8SIA4, STC2, STOM, STOX2, STX12, STX3, SYNJ2, TAGLN, TAGLN2, TANGO2, TBC1D8, TBX3, TEAD3, TEK, TES, TFE3, TGFB1, TGFB2, TGFB3, THBD, THBS1, TIMP1, TIMP3, TINAGL1, TJP2, TM2D2, TMC6, TMEM140, TMEM233, TMEM41A, TMEM70, TMT1B, TNFRSF10B, TNFRSF12A, TNFRSF1A, TNFRSF1B, TOR3A, TP53INP2, TPM4, TPPP, TRIM25, TRIM26, TRIM63, TRPM7, TSC22D2, TSPAN13, TSPAN2, TTYH3, TUBA1B, TUBA1C, TUBA8, TUBB2A, TUBB4B, TUBB6, TXLNA, TXNDC11, TXNL4B, UAP1L1, UBE2O, UBR5, UGCG, UGDH, UNC5B, USP2, USP36, USPL1, VCL, VEGFA, VGLL2, VMP1, VPS18, VWA1, WARS1, WDR81, WHAMM, WNT11, WNT9A, WWC2, XBP1, XIRP1, XPO1, YES1, YWHAH, YWHAQ, YWHAZ, ZBED8L, ZBTB10, ZBTB21, ZC3H12A, ZCCHC2, ZFAND5, ZMIZ1, ZNF10, ZNF189, ZNF331, ZNF844, ZSWIM6, ZYX

Column: 40246_2022_399_MOESM3_ESM.xlsx-GO_3h-Unnamed_1
Genes (609): AAK1, ABCA5, ABCG1, ABHD2, ABHD3, ABHD4, ABLIM2, ABRA, ACKR3, ACSL1, ACSS3, ACTA2, ACTB, ACTG1, ACTN1, ACTN4, ADAMTS4, ADAMTS9, ADM, ADRB2, ADSS2, AFF4, AGO2, AGPAT2, AKAP12, AKIRIN1, AKIRIN2, ALDH1A3, ALG2, ALPK3, AMD1, ANGPT2, ANGPTL2, ANKRD1, ANKRD33B, ANKRD37, ANKRD9, ANXA3, AP1AR, APBB3, AQP3, ARF4, ARF6, ARHGAP26, ARHGAP29, ARL5B, ARPC1B, ARRDC3, ARVCF, ASAH1, ASAP2, ASB2, ASB5, ATAD2, ATF3, ATOH8, ATP1A1, ATP1B3, ATP2B1, AVPI1, AZIN1, BACH1, BAG3, BCAR1, BCAR3, BCAS2, BEST3, BHLHE40, BICRA, BIN3, BMP2K, BMP6, C11orf96, C19orf33, C1QB, C1QC, C2orf69, CALD1, CALHM2, CCNL1, CD14, CD164, CD248, CD55, CD58, CD63, CD9, CDK2AP2, CDK4, CDKN1A, CEBPA, CERK, CFAP20, CHAC1, CHMP1B, CHORDC1, CHST15, CIC, CIITA, CISH, CKAP4, CKS2, CLCN4, CLCN6, CLIC1, CLIC4, CLTC, CMKLR1, CNKSR3, CNN1, CNN2, CNN3, COA7, COL4A1, COQ10B, CORO1C, COTL1, CPEB4, CRIM1, CRIP1, CRISPLD2, CRK, CRY1, CSF1, CSRNP1, CSRP1, CTBP2, CX3CL1, CXXC5, CYP1B1, CYP2U1, CYP51A1, DAB2, DCHS1, DDIT3, DDX17, DEGS1, DEXI, DIAPH1, DNAJA1, DNAJB11, DNAJB4, DNAJC3, DOK7, DUSP14, DUSP2, DUSP4, DUSP8, DYNLL1, DYNLT1, DYRK3, EEIG1, EGR1, EGR2, EIF2AK3, EIF4A1, ELN, EMP1, EMP3, ENAH, ENG, ERO1A, ERRFI1, ESYT2, ETS2, EXOSC3, F13A1, FABP5, FADS3, FAM110B, FAM131A, FAM43A, FBXO10, FBXO32, FCGR2A, FCN3, FEM1B, FES, FGF6, FGFR1, FHL2, FKBP4, FLCN, FLNA, FLNB, FMNL2, FN3K, FNDC3B, FNIP2, FOSB, FOSL2, FOXO1, FSTL3, FURIN, GABARAPL1, GADD45A, GEM, GLA, GLS, GNA13, GNB1L, GNPDA1, GOLPH3, GPAT3, GPCPD1, GPR157, GPR4, GSDME, GZF1, H2AC11, H2AC4, H2AX, H3C1, H4C16, H4C2, H4C8, HDAC4, HECTD2, HES4, HEY1, HEY2, HEYL, HGF, HIF1A, HK2, HMOX1, HNRNPF, HNRNPU, HSF4, HSP90AA1, HSPA1A, HSPA1B, HSPA4L, HSPB1, HSPB7, HSPB8, HSPD1, HSPE1, HSPH1, ICAM1, IDI1, IER5L, IFRD1, IL1R1, IL27RA, IL32, IL6R, INTS6, IP6K3, IRF1, IRF2BP2, IRS2, ISG20, ITGA5, ITGB3, ITPRIP, ITSN2, JMJD6, JMY, JOSD1, JUNB, KBTBD6, KBTBD8, KCNQ4, KCTD12, KDR, KDSR, KHDC4, KIAA0232, KITLG, KLF6, KLHL21, KLHL29, KLHL40, KPNA2, KRT18, LAPTM4B, LATS2, LCN6, LCORL, LIMS1, LITAF, LMAN2L, LMNA, LOC128092252, LONRF3, LOXL2, LPL, LRFN4, LRRC30, LRRC52, LRRC59, LYN, LYSET, LYVE1, MAD2L1BP, MAFF, MAFG, MAFK, MALL, MAP3K14, MAP3K2, MAPK6, MAST4, MAT2A, MBP, MCAM, MED17, MED26, MEDAG, MEOX1, METRNL, MGA, MICAL2, MKNK2, MLIP, MNT, MOCS1, MPLKIP, MSANTD4, MSN, MT1A, MT1X, MT2A, MYADM, MYC, MYH9, MYL9, MYO1C, NAB1, NAB2, NABP1, NANP, NAP1L5, NES, NEU1, NFE2L2, NFIL3, NFKBIZ, NFYA, NGFR, NHERF1, NLK, NME1, NME1-NME2, NNMT, NOCT, NOS3, NPR3, NPTX1, NPTX2, NR0B2, NR3C1, NR4A1, NR4A2, NR4A3, NRBF2, NRG2, NSMCE3, NUFIP2, NUMBL, ODC1, OSBPL8, OSGIN1, OXNAD1, P4HA2, PALMD, PBDC1, PCNT, PCNX4, PDE7A, PDGFA, PDLIM4, PDPN, PEDS1, PEF1, PERM1, PFKFB2, PFKP, PGM2, PHC2, PHF23, PHLDA1, PIK3R1, PIM1, PIM3, PIP4P1, PIP5K1C, PITPNB, PKDCC, PLA2G15, PLA2G2A, PLEKHA1, PLXNA2, PMP22, PNO1, POM121, POR, PPARGC1A, PPARGC1B, PPP1R10, PPP1R14A, PPP1R27, PPP1R3B, PPP1R3E, PPP1R9B, PPP2CA, PPRC1, PPTC7, PRELID1, PRKAG2, PTTG1IP, PVR, PWWP2B, PXDC1, PYGL, PYGO1, RAB11FIP3, RAB15, RAB1A, RAB20, RAB3IP, RAI2, RARA, RASGEF1B, RASSF5, RASSF8, RBM12B, RBM20, RBM39, RBPMS, RELL1, RELT, RHOBTB2, RHOC, RNF103, RNF114, RNF149, RRAD, RRAGC, RRBP1, RRS1, RUNX1, S100A2, S100A9, SAT1, SCML1, SDC4, SDCBP, SEC61A1, SEC61B, SEH1L, SEPHS2, SERP1, SERPINH1, SERTAD1, SETDB2, SFPQ, SGK1, SGMS2, SH2B3, SH3BP5, SH3GL1, SHE, SIAH2, SIK2, SIPA1L3, SLBP, SLC10A3, SLC11A2, SLC15A4, SLC16A6, SLC19A2, SLC20A1, SLC22A23, SLC22A3, SLC22A5, SLC25A30, SLC25A33, SLC25A34, SLC25A5, SLC35B4, SLC38A1, SLC39A14, SLC3A2, SLC43A2, SLC61A1, SLC66A1, SLC66A2, SLC6A8, SLC7A5, SLC7A8, SLCO2A1, SMAD3, SMG1, SMPDL3A, SNAI3, SNCB, SNN, SOCS7, SOX4, SOX9, SPEN, SPHK1, SPRY2, SPTSSA, SQSTM1, SREBF1, SRGN, SRXN1, ST3GAL5, ST8SIA4, STC2, STOM, STOX2, STX12, STX3, SYNJ2, TAGLN, TAGLN2, TANGO2, TBC1D8, TBX3, TEAD3, TEK, TES, TFE3, TGFB1, TGFB2, TGFB3, THBD, THBS1, TIMP1, TIMP3, TINAGL1, TJP2, TM2D2, TMC6, TMEM140, TMEM233, TMEM41A, TMEM70, TMT1B, TNFRSF10B, TNFRSF12A, TNFRSF1A, TNFRSF1B, TOR3A, TP53INP2, TPM4, TPPP, TRIM25, TRIM26, TRIM63, TRPM7, TSC22D2, TSPAN13, TSPAN2, TTYH3, TUBA1B, TUBA1C, TUBA8, TUBB2A, TUBB4B, TUBB6, TXLNA, TXNDC11, TXNL4B, UAP1L1, UBE2O, UBR5, UGCG, UGDH, UNC5B, USP2, USP36, USPL1, VCL, VEGFA, VGLL2, VMP1, VPS18, VWA1, WARS1, WDR81, WHAMM, WNT11, WNT9A, WWC2, XBP1, XIRP1, XPO1, YES1, YWHAH, YWHAQ, YWHAZ, ZBED8L, ZBTB10, ZBTB21, ZC3H12A, ZCCHC2, ZFAND5, ZMIZ1, ZNF10, ZNF189, ZNF331, ZNF844, ZSWIM6, ZYX

Column: 40246_2022_399_MOESM3_ESM.xlsx-GO_3h-DOWN_GENES; 40246_2022_399_MOESM3_ESM.xlsx-GO_3h-Unnamed_18
Genes (227): A2M, ABLIM3, ACE, ACTN2, ADH1B, ADH1C, ADIPOR1, ADRA2B, AFAP1L1, ANGPT1, APBB2, APCDD1, ARHGAP18, ARHGAP28, ARID4A, ARRDC2, ART1, ASTN2, ATOSA, ATP1B2, BCL6, BCL7A, BHLHE41, C1QTNF9, C1orf115, C1orf35, C4orf54, CA4, CADM1, CARD10, CCDC69, CCDC85A, CD34, CD38, CDC42EP2, CDC42EP4, CDCA7L, CDK11B, CIART, CIRBP, CKB, CLCN1, CLDN5, COXFA4L2, CRACR2B, CSF3, CTDSP2, CUL9, DAAM1, DBP, DDIT4, DEPP1, DGLUCY, DIXDC1, DLL4, DTNBP1, DUSP1, DUSP10, DYRK2, EIF5, ENTREP1, ERBB2, ERCC6, EXOSC10, FAM107A, FAM13C, FAM217B, FBXW7, FKBP9, FMO2, FOXN2, FSCN1, FZD4, GAB1, GADD45G, GJA4, GPD1, GPIHBP1, GSTM3, H6PD, HDAC9, HES1, HID1, HIF3A, HLA-DMB, HLA-E, HMGXB4, HSPA12B, HSPA2, HSPB3, ICA1, IER5, IGF2, IL34, INKA1, INPP5D, IP6K2, JARID2, JCAD, KDM4A, KIF25, KLF10, KLHL31, KLHL33, KY, LBX1, LCOR, LDB2, LGALSL, LHFPL6, LIPT2, LMOD1, LMOD2, MAGI1, MAMSTR, MEF2C, MGLL, MINK1, MMP28, MPI, MRTFB, MTMR3, MX1, MXD4, MYO10, MYZAP, N4BP3, NEDD9, NEURL1B, NFIB, NFKBIA, NIPAL3, NOSIP, NR1D1, NR1D2, NR3C2, NRAP, NSFL1C, PAIP2B, PDIK1L, PDP1, PDZRN3, PER1, PER2, PER3, PHACTR2, PIK3C2B, PIK3IP1, PITX2, PLAGL2, PLAT, PLCL2, POLE3, PON2, PPDPFL, PPP2R3A, PREX2, PRKAR2B, PRKCH, PRKCQ, PRPH2, PRR12, PRR33, RBL1, RBM3, RBP7, RCSD1, REEP2, RFX5, RNASE1, RPS6KL1, RPS8, SBK1, SEMA6D, SERPINA5, SERPING1, SH2D3C, SIPA1L2, SLC18B1, SLC1A7, SLC38A2, SNX15, SNX21, SOX7, SPAG7, ST6GAL1, ST6GALNAC6, STAC3, STIMATE, STN1, STON2, TAB1, TACC1, TAMALIN, TBX15, TBX2, TCF15, TCF4, TEF, TESK2, TET1, TFCP2, THRB, TLE1, TMEM106C, TMEM131L, TMEM88, TNRC6C, TPCN1, TRDN, TSHZ1, TSPAN15, TUBG2, TUBGCP6, TXNIP, U2AF1L4, USF3, USHBP1, USP46, VEZF1, XPO4, YPEL2, ZC3H6, ZEB1, ZFP64, ZHX3, ZNF628

Column: 40246_2022_399_MOESM3_ESM.xlsx-GO_6h-UP_GENES
Genes (520): AAK1, ABCA5, ABHD2, ABHD4, ABLIM2, ABRA, ACOT11, ACP2, ACSL1, ACSS3, ADAMTS9, ADGRL4, AFF4, AGO2, AGPAT2, AKAP19, AKIRIN1, AKIRIN2, ALG2, ALPK3, AMD1, AMER1, AMIGO1, ANGPT2, ANGPTL2, ANKRD1, ANKRD37, ANKRD9, ANXA3, APLN, APOL2, AQP3, ARF4, ARVCF, ASAH1, ASAP3, ASB2, ASB5, ATF1, ATF3, ATP1A1, ATP1B3, ATP2B1, BAG3, BCAR1, BCAS2, BCL10, BEST3, BIN3, BMAL1, BMP2K, BMP6, C11orf96, C14orf119, C19orf33, C1QB, CASP7, CBFB, CCDC93, CCT6A, CD14, CD274, CD276, CD55, CDC37L1, CDK2AP2, CDK4, CDKN1A, CDS2, CEBPA, CEBPZ, CEP170B, CERK, CERS6, CHD7, CHMP1B, CHORDC1, CHST15, CHSY3, CIAPIN1, CIC, CIITA, CKAP4, CKS2, CLIC4, CLN8, CLTC, CNN1, CNOT12, CNTFR, COA7, COL4A1, COQ10B, COX6A1, CRK, CRY1, CSRP1, CTR9, CYP2U1, CYP51A1, CYTH1, DDIT3, DDX17, DDX21, DGKD, DHDDS, DIAPH1, DLGAP4, DNAJA1, DNAJC27, DOK7, DOP1B, DUSP14, EEF1AKMT4, EEIG1, EIF1B, EIF4A1, ELK1, EMP3, ENAH, EOLA1, EPHX1, ESRRG, ESYT1, ESYT2, ETS2, FABP4, FABP5, FADS3, FAM110B, FAM20C, FAM43A, FBXO10, FCGR2A, FCGR3B, FCN3, FEM1B, FHL2, FITM2, FLCN, FLNB, FN3K, FSAF1, FURIN, FZD5, FZD8, G0S2, GABARAPL1, GADD45A, GEM, GLA, GM2A, GMNN, GNA13, GNPDA1, GOLPH3, GPR157, GSDME, H2AZ1, HDAC4, HECTD2, HES4, HEY2, HK2, HMGB2, HMGCR, HMOX1, HMOX2, HNRNPU, HSD3B7, HSP90AA1, HSPA1A, HSPA1B, HSPA4L, HSPB7, HSPD1, HSPE1, HSPH1, HYOU1, IDH3A, IDI1, IFFO1, IFITM2, IL1R1, IL6R, ING1, INKA2, INPP1, INTS6, IRF2BPL, JMJD6, JOSD1, JUNB, KBTBD6, KCNQ4, KCTD1, KCTD5, KDR, KDSR, KHDC4, KITLG, KLHL25, KLHL29, KLHL40, KPNA2, LAMB3, LAMTOR3, LARP4, LIMS1, LONRF3, LPIN1, LRFN4, LRRC52, LUC7L3, LUZP1, LYN, LYSET, LYSMD3, MACIR, MACROH2A2, MAD2L1BP, MAEA, MAFF, MAFK, MARCHF3, MARCHF5, MARK4, MARS2, MAST4, MAT2A, MBP, MED17, MED19, MED9, METRNL, MGA, MICALL2, MIEF1, MIEF2, MIGA2, MKNK1, MKNK2, MLIP, MLPH, MMACHC, MMP15, MOCS1, MOGAT1, MPHOSPH10, MPV17L2, MRM1, MRPS12, MRPS30, MSANTD4, MSN, MSX2, MT1A, MT1X, MT2A, MTFP1, MTRFR, MYC, MYH9, MYO19, MYOG, NAA15, NAB2, NABP1, NANP, NAP1L5, NCEH1, NDUFAF4, NEU1, NFIL3, NFX1, NGFR, NHERF1, NHSL3, NME1, NME1-NME2, NOP16, NOP2, NPR3, NPTX1, NR4A3, NRP1, NSMCE3, NUFIP2, ODC1, OSBPL8, OXNAD1, PAK1IP1, PALMD, PAQR4, PBDC1, PCNT, PCTP, PDCD11, PDE12, PDE4D, PDPK1, PERM1, PGAM1, PHC2, PHF7, PHLDA1, PIGW, PINX1, PKNOX2, PLA2G2A, PLEKHA1, PMAIP1, PMP22, POLR1A, POM121, POR, PPAN, PPARGC1A, PPARGC1B, PPP2CA, PPTC7, PRICKLE3, PRKAG2, PROK2, PTTG1IP, PVR, PXDC1, PYGL, QSOX1, RAB11FIP3, RAB1A, RAB3A, RAB3IP, RAI1, RAI2, RAMP3, RARA, RASSF5, RBBP5, RBM12B, RBM14, RBM14-RBM4, RBM15, RBM20, RBM7, RDH13, RELL1, RGS2, RHOBTB2, RND3, RNF114, RNF139, RNF40, RNF44, RRAD, RRS1, RUNDC1, RUNX1, S100A11, S100A2, S100A8, S100A9, SCO2, SDC4, SDCBP, SDHAF1, SEC61A1, SEPHS2, SERPINB1, SERTAD1, SFXN1, SGK1, SGMS2, SH2B3, SH3BGRL3, SH3BP5, SIK2, SIPA1L3, SLC11A2, SLC16A1, SLC16A9, SLC20A1, SLC22A23, SLC22A5, SLC25A19, SLC25A30, SLC25A34, SLC25A5, SLC31A1, SLC35B4, SLC35E4, SLC36A1, SLC38A1, SLC39A7, SLC3A2, SLC41A1, SLC45A4, SLC61A1, SLC66A1, SLC66A2, SLC6A8, SLCO2A1, SMG1, SMIM29, SMPDL3A, SNAPC2, SNCB, SNN, SOAT1, SOCS7, SPIRE1, SPTSSA, SREBF1, SRGN, SRPRB, SRXN1, SS18L1, SSH1, ST3GAL5, ST8SIA4, SUN2, SYNJ2, TAGLN, TANGO2, TASOR2, TEAD3, TEK, TFRC, TGFB3, THBD, THBS1, THEM6, TIMM22, TIMM8A, TIMP1, TINAGL1, TM2D2, TM4SF1, TMCC3, TMEM138, TMEM140, TMEM171, TMEM233, TMEM43, TMT1B, TNFRSF12A, TNFRSF1A, TNFRSF1B, TP53INP2, TP63, TPM4, TPPP, TRIM25, TRIM27, TRNT1, TRPM7, TRUB1, TSC22D2, TSPAN13, TUBA1B, TUBA8, TUBB2A, TUBB4B, TXLNA, TXNDC11, TXNL4B, UAP1L1, UBE2O, UBIAD1, UBR7, UCK2, UGDH, UQCC4, URGCP, USP2, USP36, VAMP1, VEGFA, VGLL2, VPS18, WARS1, WDR37, WNT11, WNT9A, XIRP1, XPO1, ZBED8L, ZBTB43, ZBTB49, ZBTB9, ZC3H12A, ZFAND5, ZFP3, ZHX2, ZMIZ1, ZNF17, ZNF181, ZNF189, ZNF200, ZNF250, ZNF256, ZNF30, ZNF44, ZNF48, ZNF480, ZNF527, ZNF529, ZNF540, ZNF552, ZNF564, ZNF629, ZNF658, ZNF669, ZNF684, ZNF697, ZNF780B, ZNF791, ZNF844, ZSCAN20, ZSCAN9

Column: 40246_2022_399_MOESM3_ESM.xlsx-GO_6h-Unnamed_1
Genes (521): AAK1, ABCA5, ABHD2, ABHD4, ABLIM2, ABRA, ACOT11, ACP2, ACSL1, ACSS3, ADAMTS9, ADGRL4, AFF4, AGO2, AGPAT2, AKAP19, AKIRIN1, AKIRIN2, ALG2, ALPK3, AMD1, AMER1, AMIGO1, ANGPT2, ANGPTL2, ANKRD1, ANKRD37, ANKRD9, ANXA3, APLN, APOL2, AQP3, ARF4, ARVCF, ASAH1, ASAP3, ASB2, ASB5, ATF1, ATF3, ATP1A1, ATP1B3, ATP2B1, BAG3, BCAR1, BCAS2, BCL10, BEST3, BIN3, BMAL1, BMP2K, BMP6, C11orf96, C14orf119, C19orf33, C1QB, CASP7, CBFB, CCDC93, CCT6A, CD14, CD274, CD276, CD55, CDC37L1, CDK2AP2, CDK4, CDKN1A, CDS2, CEBPA, CEBPZ, CEP170B, CERK, CERS6, CHD7, CHMP1B, CHORDC1, CHST15, CHSY3, CIAPIN1, CIC, CIITA, CKAP4, CKS2, CLIC4, CLN8, CLTC, CNN1, CNOT12, CNTFR, COA7, COL4A1, COQ10B, COX6A1, CRK, CRY1, CSRP1, CTR9, CYP2U1, CYP51A1, CYTH1, DDIT3, DDX17, DDX21, DGKD, DHDDS, DIAPH1, DLGAP4, DNAJA1, DNAJC27, DOK7, DOP1B, DUSP14, EEF1AKMT4, EEIG1, EIF1B, EIF4A1, ELK1, EMP3, ENAH, EOLA1, EPHX1, ESRRG, ESYT1, ESYT2, ETS2, FABP4, FABP5, FADS3, FAM110B, FAM20C, FAM43A, FBXO10, FCGR2A, FCGR3B, FCN3, FEM1B, FHL2, FITM2, FLCN, FLNB, FN3K, FSAF1, FURIN, FZD5, FZD8, G0S2, GABARAPL1, GADD45A, GEM, GLA, GM2A, GMNN, GNA13, GNPDA1, GOLPH3, GPR157, GSDME, H2AZ1, HDAC4, HECTD2, HES4, HEY2, HK2, HMGB2, HMGCR, HMOX1, HMOX2, HNRNPU, HSD3B7, HSP90AA1, HSPA1A, HSPA1B, HSPA4L, HSPB7, HSPD1, HSPE1, HSPH1, HYOU1, IDH3A, IDI1, IFFO1, IFITM2, IL1R1, IL6R, ING1, INKA2, INPP1, INTS6, IRF2BPL, JMJD6, JOSD1, JUNB, KBTBD6, KCNQ4, KCTD1, KCTD5, KDR, KDSR, KHDC4, KITLG, KLHL25, KLHL29, KLHL40, KPNA2, LAMB3, LAMTOR3, LARP4, LIMS1, LOC128092252, LONRF3, LPIN1, LRFN4, LRRC52, LUC7L3, LUZP1, LYN, LYSET, LYSMD3, MACIR, MACROH2A2, MAD2L1BP, MAEA, MAFF, MAFK, MARCHF3, MARCHF5, MARK4, MARS2, MAST4, MAT2A, MBP, MED17, MED19, MED9, METRNL, MGA, MICALL2, MIEF1, MIEF2, MIGA2, MKNK1, MKNK2, MLIP, MLPH, MMACHC, MMP15, MOCS1, MOGAT1, MPHOSPH10, MPV17L2, MRM1, MRPS12, MRPS30, MSANTD4, MSN, MSX2, MT1A, MT1X, MT2A, MTFP1, MTRFR, MYC, MYH9, MYO19, MYOG, NAA15, NAB2, NABP1, NANP, NAP1L5, NCEH1, NDUFAF4, NEU1, NFIL3, NFX1, NGFR, NHERF1, NHSL3, NME1, NME1-NME2, NOP16, NOP2, NPR3, NPTX1, NR4A3, NRP1, NSMCE3, NUFIP2, ODC1, OSBPL8, OXNAD1, PAK1IP1, PALMD, PAQR4, PBDC1, PCNT, PCTP, PDCD11, PDE12, PDE4D, PDPK1, PERM1, PGAM1, PHC2, PHF7, PHLDA1, PIGW, PINX1, PKNOX2, PLA2G2A, PLEKHA1, PMAIP1, PMP22, POLR1A, POM121, POR, PPAN, PPARGC1A, PPARGC1B, PPP2CA, PPTC7, PRICKLE3, PRKAG2, PROK2, PTTG1IP, PVR, PXDC1, PYGL, QSOX1, RAB11FIP3, RAB1A, RAB3A, RAB3IP, RAI1, RAI2, RAMP3, RARA, RASSF5, RBBP5, RBM12B, RBM14, RBM14-RBM4, RBM15, RBM20, RBM7, RDH13, RELL1, RGS2, RHOBTB2, RND3, RNF114, RNF139, RNF40, RNF44, RRAD, RRS1, RUNDC1, RUNX1, S100A11, S100A2, S100A8, S100A9, SCO2, SDC4, SDCBP, SDHAF1, SEC61A1, SEPHS2, SERPINB1, SERTAD1, SFXN1, SGK1, SGMS2, SH2B3, SH3BGRL3, SH3BP5, SIK2, SIPA1L3, SLC11A2, SLC16A1, SLC16A9, SLC20A1, SLC22A23, SLC22A5, SLC25A19, SLC25A30, SLC25A34, SLC25A5, SLC31A1, SLC35B4, SLC35E4, SLC36A1, SLC38A1, SLC39A7, SLC3A2, SLC41A1, SLC45A4, SLC61A1, SLC66A1, SLC66A2, SLC6A8, SLCO2A1, SMG1, SMIM29, SMPDL3A, SNAPC2, SNCB, SNN, SOAT1, SOCS7, SPIRE1, SPTSSA, SREBF1, SRGN, SRPRB, SRXN1, SS18L1, SSH1, ST3GAL5, ST8SIA4, SUN2, SYNJ2, TAGLN, TANGO2, TASOR2, TEAD3, TEK, TFRC, TGFB3, THBD, THBS1, THEM6, TIMM22, TIMM8A, TIMP1, TINAGL1, TM2D2, TM4SF1, TMCC3, TMEM138, TMEM140, TMEM171, TMEM233, TMEM43, TMT1B, TNFRSF12A, TNFRSF1A, TNFRSF1B, TP53INP2, TP63, TPM4, TPPP, TRIM25, TRIM27, TRNT1, TRPM7, TRUB1, TSC22D2, TSPAN13, TUBA1B, TUBA8, TUBB2A, TUBB4B, TXLNA, TXNDC11, TXNL4B, UAP1L1, UBE2O, UBIAD1, UBR7, UCK2, UGDH, UQCC4, URGCP, USP2, USP36, VAMP1, VEGFA, VGLL2, VPS18, WARS1, WDR37, WNT11, WNT9A, XIRP1, XPO1, ZBED8L, ZBTB43, ZBTB49, ZBTB9, ZC3H12A, ZFAND5, ZFP3, ZHX2, ZMIZ1, ZNF17, ZNF181, ZNF189, ZNF200, ZNF250, ZNF256, ZNF30, ZNF44, ZNF48, ZNF480, ZNF527, ZNF529, ZNF540, ZNF552, ZNF564, ZNF629, ZNF658, ZNF669, ZNF684, ZNF697, ZNF780B, ZNF791, ZNF844, ZSCAN20, ZSCAN9
